Gene lists read by software from the paper's tables and supplementary files (Rummagene). Names were converted to human gene symbols, whatever the organism studied; row order is not kept.

Genes (40): SMAD1, AR, EGFR, CREBBP, MAPK3, YWHAQ, MYC, YWHAZ, FGFR1, ESR1, INSR, TSC2, SRC, CTNNB1, HSP90AA1, FYN, SMAD2, PRKACA, POLR2A, UBC, CALM1, SMAD3, XRCC6, EZR, PLCG1, MEPCE, MAPK8IP3, E2F1, SP1, HGS, TP53, BRCA1, AKT1, TRAF6, CSNK2A1, MAPK14, SMAD4, PTK2, MAPK1, NCOA6
Column: cells-02-00635-s001.docx-0-Protein_symbol
Caption: regulation and PPIs. The flowchart for constructing the integrated cellular network is shown in **Figure S1**  Supplementary Materials (DOCX, 1480 KB)  Click here for additional data file

Paper: PMC3972654
